Source: Rummagene, which extracts columns of genes from supplementary tables. Genes are given as human symbols even where the study used another organism, and not in the table's order.

Genes (11): ACLY, ASS1, CCL21, FASN, GLS, HK2, HMGCR, NPC1, PHGDH, SLC2A1, SQLE
Column: 2955.nxml--Target
Caption: inhibitor BAY-8002 significantly increased intracellular lactate levels and transient regulated pyruvate levels in DLBCL (**Table 1**)  Targeting metabolism by anticancer drug candidatesGLUT1/4GLUT1HK2PFKFB3/ PFK1MCT4MCT1GlutaminaseSLCGLSASS1ARGasePHGDHSHMT1/2FASNACLYHMGCRMVASQLENPC1SREBPs

Paper: PMC9437558
